Paper: PMC12041595
Gene lists read by software from the paper's tables and supplementary files (Rummagene). Names were converted to human gene symbols, whatever the organism studied; row order is not kept.

Column: 41598_2025_Article_96256.nxml-Table_3-Essay
Genes (36): SCG3 PGF GAL SPINK4 EIF5A MEGF10 PSIP1 CCL13 PSMG3 AGRP LGALS4 EPHA1 PSPN FOXO1 RGS8 METAP1D CCL24 CKAP4 ENPP7 PAPPA MANF DNPH1 HLA-E SELPLG IL18R1 MGMT FCAR CCL11 IL7 TPSAB1 PKLR TNFAIP8 IL5RA AMBN NBN CD40

Column: 41598_2025_96256_MOESM1_ESM.docx-0-Supplementary_Table_1_List_of_all_plasma_inflammatory_biomarkers_tested_in_this_study
Genes (29): ANGPTL2 ARNT ADGRE2 AOC1 ARHGEF12 ADAM23 BTN2A1 AMBN AGRP AGER ANGPT1 C1QA BCR ATP5IF1 AXIN1 ALDH3A1 BTN3A2 AMN ANGPTL4 ADA BANK1 AGRN ANXA11 CASP2 ARTN BSG BACH1 B4GALT1 ACTN4

Column: 41598_2025_96256_MOESM1_ESM.docx-0-Supplementary_Table_1_List_of_all_plasma_inflammatory_biomarkers_tested_in_this_study_3
Genes (29): CCL13 CCL21 CD48 CD79B CCL4 CCL28 CCL3 CCL26 CD40LG CCL22 CCL24 CD22 CD276 CD160 CCL25 CD200 CCN2 CD200R1 CCL7 CCL20 CD70 CD4 CD40 CD6 CD244 CCL23 CCL11 CD58 CCL17

Column: 41598_2025_96256_MOESM1_ESM.docx-0-Supplementary_Table_1_List_of_all_plasma_inflammatory_biomarkers_tested_in_this_study_6
Genes (28): CST7 CD84 CLEC4A CLSTN2 CRHBP CSF1 CDSN CRELD2 COLEC12 CHRDL1 CLEC4D CRLF1 CLEC4C CDON CLEC4G CLIP2 COL9A1 CD83 CNTNAP2 CRKL CEP164 CRIM1 CTSC CSF3 CLEC7A CEACAM21 CTRC CKAP4

Column: 41598_2025_96256_MOESM1_ESM.docx-1-Essay
Genes (29): CXADR DGKZ DNAJA2 CTSO CXCL9 CXCL3 ENPP5 CXCL1 DAPP1 CXCL10 ENPP7 EIF4G1 EGF DPP10 CXCL12 DAG1 ENAH DNPH1 DBNL EIF5A EGLN1 CXCL17 DECR1 DNER DFFA CXCL8 CXCL6 CXCL14 EDAR

Column: 41598_2025_96256_MOESM1_ESM.docx-1-Essay_1
Genes (29): GMPR ERBB3 FSTL3 FCAR FCRL2 GALNT3 FGF19 FST GLOD4 FGF2 FGF5 FCRL3 GAL GOPC FLT3LG FCRL6 FASLG GBP2 EPO EPCAM FKBP1B F2R EPHA1 FABP9 FABP1 FOXO1 ESM1 FXYD5 FIS1

Column: 41598_2025_96256_MOESM1_ESM.docx-1-Essay_2
Genes (29): IL12RB1 IL17A IL15 HLA-DRA IL10RB IFNLR1 HCLS1 HPCAL1 HGF IFNG IKBKG IL17C IFNGR1 ICAM4 HSD11B1 IL12B IL10RA HEXIM1 HLA-E IL10 IL15RA IL13 IDS IL16 IL17D GZMA IL11 ICA1 HSPA1A

Column: 41598_2025_96256_MOESM1_ESM.docx-2-Essay
Genes (31): IL36R IL2 IL20RA IL18R1 IL2RB IL6 IL5RA IL1B IL17F IL33 ITGA11 IL5 IL1R2 IL3RA IL24 ITGB6 IL4 IL20 IRAK1 ISM1 IL18 IRAK4 IL32 IL4R IL22RA1 ITM2A IL1A IL1RN ITGA6 IL7 IL17RB

Column: 41598_2025_96256_MOESM1_ESM.docx-2-Essay_1
Genes (31): MANF MERTK MAPK9 LY75 LY6D LGALS4 LTBR LHPP MEGF10 LAP3 MATN2 LGALS9 LIFR LAT MAP2K6 LSP1 LTO1 LAMA4 LGMN MEPE KLRB1 LAMP3 JUN KLRD1 LRRN1 LILRB4 KRT19 JCHAIN LY9 LAIR1 KYNU

Column: 41598_2025_96256_MOESM1_ESM.docx-2-Essay_2
Genes (30): NCR1 OMD NFATC3 MYO9B NTF3 NUB1 NME3 MPIG6B NFATC1 PADI2 MILR1 NCK2 NPPC NBN NT5C3A NRTN NFASC MVK OSM MZB1 MLN METAP1D NCF2 MGMT MMP1 OSCAR MMP10 NUDC NELL2 NCLN

Column: 41598_2025_96256_MOESM1_ESM.docx-3-Essay
Genes (32): PDGFB PRKAB1 PRSS8 PAPPA PON3 PKLR RAB6A PNLIPRP2 PLA2G4A PTPN6 PRELP PRKCQ PROK1 PPP1R9B PREB PLXNA4 PRDX3 PIK3AP1 PDLIM7 PSMG3 PARP1 PSPN RAB37 PCDH1 PTX3 PSIP1 PTH1R PGF PLAUR PNPT1 PRDX5 PTPRM

Column: 41598_2025_96256_MOESM1_ESM.docx-3-Essay_1
Genes (32): SAMD9L RABGAP1L SLAMF1 SPRY2 SCRN1 RGS8 ROBO1 SLAMF7 SPINK4 SIGLEC10 SLC39A5 SCGN SCGB1A1 SERPINB8 SCGB3A2 SHMT1 REG4 SPINT2 STX8 SKAP2 SPON1 SMOC2 SCG3 SIT1 SMPDL3A SELPLG SIGLEC1 SULT2A1 TANK SH2D1A SRPK2 SIRPB1

Column: 41598_2025_96256_MOESM1_ESM.docx-3-Essay_2
Genes (32): TNFSF10 WFIKKN2 TRIM5 WAS VASH1 TNFSF11 TNFAIP8 TLR3 TFF2 TNFRSF14 TNFSF12 TNFRSF13B TNFRSF11B TNFRSF11A TREM2 YTHDF3 TGFA TPSAB1 TBC1D5 TNF TNFSF13 WNT9A VEGFA VEGFD TNFRSF4 TNFRSF13C TRIM21 TGFB1 TPP1 TRAF2 TPT1 TIMP3

Column: 41598_2025_96256_MOESM3_ESM.csv--Assay
Genes (361): DNER TNFRSF14 CASP2 MGMT TNFSF10 IL2 IL20RA PTX3 F2R AXIN1 CLEC4G NFATC3 CEP164 SIT1 IRAK1 PGF SMPDL3A ACTN4 BACH1 PSIP1 FLT3LG CCL11 CRLF1 SCG3 NTF3 IFNLR1 PNPT1 IL36R RAB37 PRSS8 AMN ADAM23 IL15 PARP1 ITGA11 CCL23 LAIR1 DAPP1 RGS8 ICAM4 CXCL10 SELPLG PSMG3 OSCAR IL1B NFATC1 CDSN NFASC DPP10 IL17C RAB6A PDGFB MMP10 MEGF10 NELL2 VASH1 IL18R1 IL5RA CD276 MVK WAS GBP2 ENPP5 ENPP7 BTN2A1 IL17RB SLAMF7 IL10RB IL32 COL9A1 MLN CLIP2 IL1R2 SERPINB8 NPPC ATP5IF1 DBNL TFF2 NUDC ANGPTL2 LY6D IL6 LAMA4 IL3RA CDON TNFSF12 IL18 PIK3AP1 EDAR FCRL2 ISM1 FOXO1 CCL20 NCF2 CCL22 KLRB1 FABP1 GZMA CD22 WFIKKN2 NUB1 CLEC7A CSF3 JCHAIN IFNGR1 DFFA SHMT1 CD200 IL5 IL10 TIMP3 SPRY2 PCDH1 HGF CLEC4C MZB1 CXCL8 NBN TNFSF11 IL7 FCAR IL12RB1 ICA1 KLRD1 PON3 SCGB3A2 LTO1 ADGRE2 SCGB1A1 PRDX3 NME3 TRIM21 CCL26 ENAH GALNT3 CD48 ALDH3A1 LGMN PTPRM CTSO PLAUR GMPR ANGPT1 DECR1 OMD CSF1 CEACAM21 SCRN1 MPIG6B IL15RA TREM2 CCL25 FKBP1B KYNU NCLN HPCAL1 TNFSF13 CCL13 GOPC BSG CD200R1 BTN3A2 CD244 IKBKG EPCAM CD40 SCGN TGFA LY75 LILRB4 SPINT2 CRHBP CXADR TRIM5 CKAP4 EPHA1 IL17A ITGA6 CD160 IL20 CXCL9 LY9 SAMD9L BCR CCL21 IL13 FGF2 PRDX5 VEGFD STX8 AGRP TNFRSF4 SRPK2 CNTNAP2 IL10RA IL11 ARNT SULT2A1 CXCL6 WNT9A CXCL1 CD6 CD70 IL1RN IL4R BANK1 ITM2A IL1A CTSC IL16 TNFRSF11A CCL17 CD84 TGFB1 CD58 ANXA11 LGALS9 MILR1 MATN2 IL12B CTRC NT5C3A LAT PRELP CD40LG CCN2 EGF IL22RA1 NCK2 TPP1 PRKAB1 MMP1 NRTN ADA YTHDF3 HEXIM1 SIGLEC1 FGF5 AGER FGF19 IRAK4 PSPN KRT19 EIF4G1 LHPP JUN SIRPB1 ROBO1 ANGPTL4 COLEC12 DNAJA2 HSD11B1 PNLIPRP2 SMOC2 GLOD4 AMBN FCRL3 CXCL12 HCLS1 ARHGEF12 IL33 SPINK4 C1QA CD79B RABGAP1L PLXNA4 PROK1 CCL7 FIS1 IL24 EPO LAP3 TPSAB1 CRELD2 CHRDL1 ITGB6 REG4 PTH1R CXCL3 TLR3 FASLG GAL PREB FABP9 HSPA1A PKLR B4GALT1 IL2RB TNFAIP8 CST7 AGRN TPT1 IL17F METAP1D MAP2K6 IDS DGKZ ESM1 HLA-DRA MERTK CRKL DAG1 CXCL14 OSM PPP1R9B TBC1D5 VEGFA AOC1 LTBR PADI2 LSP1 TNF IFNG NCR1 DNPH1 IL17D CLEC4D SKAP2 FXYD5 SPON1 LIFR LAMP3 MEPE CLEC4A IL4 CLSTN2 ERBB3 EIF5A HLA-E SH2D1A CCL3 TNFRSF13C SIGLEC10 PAPPA PRKCQ EGLN1 TANK FST CCL28 MAPK9 PDLIM7 SLC39A5 SLAMF1 LRRN1 CXCL17 CCL4 FSTL3 MANF PLA2G4A PTPN6 CCL24 ARTN MYO9B TNFRSF13B CD83 CD4 LGALS4 TRAF2 CRIM1 TNFRSF11B FCRL6
